Paper: PMC12858954
Gene lists read by software from the paper's tables and supplementary files (Rummagene). Names were converted to human gene symbols, whatever the organism studied; row order is not kept.

Column: 41598_2025_34415_MOESM4_ESM.xlsx-Sheet1-GENE; 41598_2025_34415_MOESM4_ESM.xlsx-Sheet1-SYMBOL
Genes (10): SLC23A1 HSPB7 DNAJC18 PLEKHA3 PROB1 FHOD3 SPATA24 TTN BAG3 CLCNKA

Column: 41598_2025_34415_MOESM5_ESM.xlsx-Sheet1-ens_gene_id; 41598_2025_34415_MOESM5_ESM.xlsx-Sheet1-mol_name
Genes (14): NSMCE2 PRKRA MTSS1 RGS10 TPGS2 MCMBP HSPB7 SLC23A1 SPATA24 FBLIM1 TMEM65 BAG3 PROB1 FKBP7

Column: 41598_2025_34415_MOESM9_ESM.xlsx-Sheet1-ensembl
Genes (72): SLC25A34 CWC22 SLC39A6 MCMBP DNAJC16 STING1 PROB1 PLEKHA3 NDUFB9 RMP24 DNAJC18 CELA2A ZNF572 CPLANE2 RGS10 TATDN1 SQLE CXXC5 PLEKHM2 TMEM65 TIAL1 ECSCR CYSTM1 SZRD1 SPEN SEC23IP PSD2 ZBTB17 TMEM51 EPHA2 OSBPL6 RNF139 KIAA1328 IFT70A FBXO42 SPATA24 PRDX3 RPRD1A NSMCE2 TYW2 PRKRA FBLIM1 AGMAT DENND10 DDI2 NECAP2 HSPB7 BAG3 INPP5F GRK5 CASP9 RBM45 PJVK IFT70B PURA ARHGEF19 EFHD2 CROCC NBPF1 TPGS2 SESTD1 SPOCK1 PFDN1 WDR11 FKBP7 WASHC5 SLC23A1 MATR3 SIL1 ELP2 EIF3A MTSS1

Column: 41598_2025_34415_MOESM9_ESM.xlsx-Sheet1-ID
Genes (71): TIAL1 STING1 CASP9 FBLIM1 PROB1 SEC23IP DNAJC18 FBXO42 KIAA1328 WASHC5 RGS10 ZNF572 PLEKHM2 TMEM51 EIF3A PRKRA ARHGEF19 RPRD1A CYSTM1 SPEN PFDN1 PRDX3 SPOCK1 SZRD1 DDI2 PJVK CROCC NSMCE2 CXXC5 GRK5 AGMAT PURA CPLANE2 RMP24 CWC22 NDUFB9 SLC39A6 TATDN1 SESTD1 MATR3 SIL1 ZBTB17 SLC25A34 NECAP2 ELP2 NBPF1 RBM45 INPP5F HSPB7 OSBPL6 TMEM65 BAG3 SPATA24 IFT70A RNF139 SQLE FKBP7 MTSS1 WDR11 SLC23A1 DENND10 CELA2A DNAJC16 ECSCR MCMBP TPGS2 PLEKHA3 PSD2 EFHD2 TYW2 EPHA2

Column: 41598_2025_34415_MOESM18_ESM.docx-0-Gene_symbol
Genes (25): SPATA24 PNPT1 MLF1 MYL4 PJVK SOX7 HSPA4 GOSR2 CLCNKA PLEKHA3 DNAJC18 SLC23A1 BAG3 CCDC136 SMARCB1 PROB1 PINX1 CDC27 FHOD3 TTN HSPB7 DERL3 KIAA1755 PPP4R3B SPEN
